Gene lists read by software from the paper's tables and supplementary files (Rummagene). Names were converted to human gene symbols, whatever the organism studied; row order is not kept.

Genes (116): CIB2, EIF2B3, KEAP1, OCEL1, ELAC2, TNS2, CLIP3, LAP3, WDFY2, SPG7, APBB2, NUP153, CHAC1, IPO9, CERT1, GAA, TSR1, SCYL1, LARP4, SHPRH, SLC10A3, PRCP, TBC1D9, NELFCD, RPS6KA3, PNPLA4, GMPPA, CAPN7, KMT2C, SESTD1, UBL4A, ROGDI, FAIM, C15orf40, PEX39, ELP6, POLR1C, NFATC4, TMEM64, UTP6, UTP14C, AIFM1, KLF3, WDR74, SRGAP2C, CBL, DMAP1, PCF11, TNPO2, HIVEP3, PDS5B, TRAF5, AMDHD2, KIN, NDUFAF1, DOLK, GRB10, ARID4A, ARHGEF40, VPS53, ADPRS, FAM217B, ST6GALNAC6, ZBED5, FURIN, RCAN3, CTTNBP2NL, ASMTL, INPPL1, CPSF4, ERAL1, DLG5, ERICH1, CCDC174, ITPR2, RHBDF1, RARA, CEP290, WWC3, NPLOC4, EFS, NOL11, AP3M2, ATP6V0A1, HCCS, CARD10, SDHAF3, MPV17L2, MBD4, GTF2A1, CAD, TBL1X, FSD1, TMEM42, PANK2, NOL4L, APC, ACOX1, ZNF830, ZNF618, KALRN, AGAP3, DPAGT1, DIS3, DDX50, TOR3A, ACAA1, CTDSPL, GPX7, CYB5D2, TRUB2, RAB5A, TDP2, SIRPA, GCC2, POGLUT1
Column: 11357_2023_829_MOESM2_ESM.xlsx-Differential_distributed-Unnamed_1

Genes (1692): COL1A1, RRAS, MPHOSPH8, DECR1, PIGBOS1, DNTTIP1, UBA1, ZNF22, RNF181, TIMP1, MGAT4B, REEP5, RPL12, SLC38A1, COL5A2, EIF2AK4, CCT6A, LMAN1, AOPEP, GTPBP4, PFDN4, C1QBP, ATP5IF1, CALM2, ECH1, SSBP4, WIPI1, RPL34, ILF3, MRPL51, AVEN, TOMM40, ERRFI1, XPOT, LDHA, EMC3, MT-ND5, NIPA2, OXLD1, DDX1, RPS14, BGN, EIF4A2, TSR3, RPS24, ATP6AP2, DNAJB1, OS9, PDLIM5, COX4I1, SUDS3, CDH6, RPL39, ZFAND5, BRD2, GTF3C6, TXNL4A, ATRX, CCNB2, PRKCA, SOX9, ACTB, AMOTL2, TCF4, POLR2F, GOPC, PDAP1, PAWR, RPS27, TAGLN2, WSB1, CCN2, ARHGAP29, COPB2, EMC9, RBPJ, LRRC59, SETD5, TRAPPC2L, CTSL, TXNRD1, RPN2, APLP2, HNRNPU, CALR, REST, TNFRSF1A, KATNBL1, CDC123, PDGFC, DYNLRB1, UQCR10, RPL41, SFRP1, PDE1C, ZC3H13, CLIC1, DDX21, MTHFD2, HSPB1, KCTD20, BBLN, PDLIM3, GNAQ, TPX2, SLC38A2, GOLIM4, STARD7, MZT2B, POLR3H, HNRNPF, MICOS10, RRAGC, ARID4B, GPNMB, RNF7, NQO1, HMGN3, CTDSP2, PTK7, GTF3A, PDCD7, PTTG1, CSTB, HBEGF, RTF1, SEPHS2, ZNF503, TBL1XR1, EIF6, PLEKHO1, NANS, LYPD1, TKT, ANAPC15, HNRNPH3, MYH10, APMAP, ID3, TCEAL9, NCOR2, IFI27L2, RRBP1, TRIM44, CCDC50, RPL21, BCLAF1, VPS29, SLC20A2, OSBPL8, RPS20, EIF4G1, PLK2, IKBIP, FADS1, OLFML2A, DST, TRIP6, EMP3, RPS3, UQCRH, SRI, TPD52L1, PIGT, SNX3, PTP4A2, VMP1, MAP3K13, KPNA2, YWHAQ, ZNF703, SRP54, ITGA11, SSR4, IARS1, RPLP0, PDIA3, GPATCH4, RCAN1, AKAP12, CD320, RRAGA, FAP, RPS5, MDK, CTSB, RPS28, CYBA, ARHGDIB, CKB, DDIT3, SF1, CTNND1, MRPL37, YIF1A, TK1, GOLPH3, TRIOBP, BEX1, MYC, LSM6, EXOSC6, PCNX4, AP3D1, CYP1B1, EIF3A, GLS, EPRS1, TMEM219, GNG5, COPE, SFRP2, NTMT1, LAMB1, GINS2, GUK1, DDIT4, CTDNEP1, ANXA2, U2SURP, JUNB, PSMB7, BIRC5, RPL4, PNN, GNAI2, MANF, ANXA1, DSTN, HNRNPC, DDX39A, DTYMK, LSM1, QKI, PRRC2C, MZT1, RBM25, SF3B2, MORF4L1, UQCR11, FUS, TIAL1, SNRPD1, ACTA2, MT-ND4, IFI16, GADD45A, NDUFA1, CPA4, CENPM, CDC42, CACYBP, VAPA, MIDN, CCT7, GPX4, PLOD3, HNRNPK, TNRC6B, ATG101, HINT1, SUMO3, RPL27, EIF5, LPP, NETO2, MYH9, NDUFA13, MAP1A, ATP5PD, RPL17, HM13, SRSF1, UBE2D3, PDIA6, SLC25A3, NDUFB11, WSB2, HNRNPA3, F2R, ACTN1, POLR2J, TUBB6, MAP1LC3B, KRT18, ARID5B, CETN2, ABHD17A, ATP5F1A, TRAM2, AURKAIP1, SEC13, SDC2, H1-10, PFDN5, RNF26, CKAP4, BAZ1A, MCL1, EDN1, DYSF, PPP1CA, CD99, TRAF4, PSMB5, TIMM10, ARPC5L, EPAS1, MYBL2, TTC3, HNRNPH1, IGFBP2, NCOR1, RIC8A, IGFBP3, RPL7L1, BRI3, PSMC2, ATP1B3, ANP32E, KPNA6, NUDT1, LRRFIP1, ARID1B, ST6GAL2, RPL30, COX6B1, SPATS2, RPS17, CDK6, RPS13, DDX52, KHDRBS1, TPM3, LMO4, CTNNAL1, MYL9, LTBP1, EMD, DLG1, PDIA4, RPL37A, FGF5, HMGA2, ZNF511, YBX1, HAPSTR1, RPL36, POP7, RPL28, TMEM106C, EIF3E, CD9, RPL13A, PCBP1, PRDX1, COL5A1, DAB2, NDUFAB1, RPL7A, CSRP1, LAPTM4A, IL32, SMC2, SH3BGRL, CCND1, PCNA, HERPUD1, MRPL18, CARHSP1, BLVRB, MXD4, SF3B1, NENF, PRPF40A, PDGFA, CDH13, PSMB6, SCAF11, KRCC1, XPO1, CTHRC1, MMP1, PLTP, PCSK1N, FBLN2, SLC25A6, HARS1, SPHK1, SMIM10L1, AAK1, ITGB1, LY6E, SCRN1, CCT2, NME1, NDUFA12, PHF14, ERLEC1, CAVIN3, TUSC3, SYNPO, NHP2, HMGCS1, CCT3, PPIC, NARS1, DCAF13, THBS2, N4BP2L2, CTSA, H3-3B, PRKAG2, VAMP5, RPS25, CDK4, TOP1, MT2A, MT-ND2, HLA-B, PAFAH1B2, NDUFB6, TGFBR1, FHL1, DHRS7, PSMD2, TUBB2B, ARID1A, PSMD14, RND3, TMA7, MRPS26, SPARC, SNF8, TERF2IP, RPL26, RPS12, CMPK1, FAT1, CHIC2, VAT1, WNK1, PSMA4, NEMF, LUC7L3, HAPLN1, CLPP, SERPINE1, BCL2L12, TIMP2, SPOCK1, LMNA, DUSP1, RWDD1, NICOL1, ATP5F1C, THRAP3, RPS19, TMUB1, XRN2, ZFP36L2, LSM4, ECM1, TMEM59, RGS4, DAD1, CTBP1, UBE2D2, CRELD2, RSF1, SLC6A6, PPP1R18, BIN1, TSPYL1, GEM, P4HA2, ZBTB38, EEA1, OCIAD2, HIKESHI, SLC25A5, TMEM203, TCEAL3, DNMT1, FKBP10, NOP58, FKBP7, EI24, CADM1, ADM, USP22, HNRNPR, MICAL2, PMAIP1, CCDC85B, RPA3, PRPF38B, RBPMS, UBE3A, MDM2, RPS23, EBNA1BP2, TGFB2, CBX1, PSMD12, SNRPB, ACTN4, H2AZ1, VEGFC, RSRP1, CNOT7, C1orf56, ATP2A2, SRPK2, CNIH1, ACTR3, PPIA, HSPG2, FBLIM1, ANKRD11, COL6A2, CHMP5, DNAJA1, MRPL55, LUZP1, CHD9, TLE4, H2AZ2, ARL4C, UQCRB, FOXP1, BDP1, SRRM2, LARP7, FBN1, PEPD, UQCRC1, CDV3, IK, PRMT2, ATP5MJ, ITGAE, TMEM158, PGRMC2, FAM89B, TMSB10, RHEB, EFNA5, HNRNPM, TYMS, DSP, ARL2, ZNF706, LSM10, CDKN1A, MYL6B, ARHGAP22, RRP36, RPS26, OGA, PSMC6, PXDC1, PXDN, PTPN12, ALDOA, ALDH7A1, CDH2, CPNE1, SPP1, SDC1, IRF2BP2, UBN1, HMG20B, RNASEH1, FNDC3B, TUBA1C, ID1, COX6A1, CENPV, PLEKHJ1, PXMP2, RPL27A, TPRKB, DUT, TAF10, MYCBP2, EMILIN1, VAMP2, PRDX2, C1orf198, INAFM1, POLR2G, MYOF, BMP1, DHX36, HSBP1, MRPS12, UCHL1, RPL18A, LIMS1, SRSF4, RPN1, ANPEP, RGMB, TARS1, CLTC, GTF2A2, SNRPG, HOMER3, MAD2L1, FABP5, RPS7, TIMP3, GALNT1, TSPO, MTCH1, HYAL2, SRPX, ERP44, RAB32, SMDT1, APP, DNER, HSPA9, RPL31, RPL15, EGLN2, PPP1R15A, RNASEH2A, TENM3, ZWINT, ISOC2, CENPW, ZKSCAN1, DR1, CCDC34, RPL35, TAGLN, ARL6IP5, MAGED1, ESD, SNRPF, P4HB, CANX, TGFB1, PPP1R11, PNRC1, RPS18, POLR2J3, NR2F2, UBASH3B, INSIG1, MT-CO3, ERP29, TPR, RPS9, ROMO1, EDIL3, ATP6AP1, LRP1, SRP9, PPP1R14A, P3H1, SEC61A1, TMBIM6, TUBG1, PCOLCE, SAE1, FILIP1L, SEC31A, TUBA1A, COA1, HNRNPDL, ITGA3, MYL12A, COL4A1, SLC7A11, UGP2, PSMD1, OAF, PHC2, MDH1, PABPN1, THBS1, RPL36A, SMURF2, SMARCB1, TMSB4X, SLFN5, DCAF7, PRMT1, CSNK1A1, HIGD1A, PSMD6, TSSC4, PRRX1, MGST1, DUSP14, SKIL, UBB, NPC2, SLC7A5, TSC22D1, LAMB2, PPA1, CRYAB, PFDN1, CDC34, CST3, HEBP2, CTNNB1, LMAN2, TNC, PSMG3, SLC16A3, RPS29, BSG, NDUFS5, SH3BGRL3, STMN1, ESF1, TMEM160, REEP4, FTL, RPLP1, BLCAP, IFITM3, SRSF3, B4GALT1, NOP56, RPS3A, PRDX4, WIPI2, VDAC1, DDRGK1, SLIRP, HNRNPAB, EEF1B2, KDM5B, SOCS1, ODC1, RPAIN, DDX5, PPP1R14B, SMC3, PLD3, MAF1, LMCD1, NRP2, FTH1, MRPL41, SCOC, UBE2S, UBE2M, KXD1, NFE2L2, ARGLU1, SON, ATP5MK, GJA1, MFAP2, ADH5, RANBP1, RNH1, SERBP1, MPST, RSRC2, PLAAT3, MSC, GHITM, RPS10, SIAH2, RDX, TNS3, NUPR1, EIF1AX, GOLGA4, RALBP1, LSM14A, TOMM7, CIRBP, PDHB, AIMP1, ILF2, CCT4, TUBB2A, HP1BP3, S100A6, FKBP2, MAP1B, OST4, BCAP31, SRP19, RTN4, TMEM14B, CALD1, GGNBP2, BBX, CTTN, JPT1, SCARB2, AHNAK, RPL18, RBM26, ARHGAP35, QSOX1, PDGFRB, SEC62, GOLGA2, SQSTM1, ZMAT3, POMP, LSM2, MGST3, RPS4Y1, PSMB2, MLF2, RPL6, FSTL1, FNIP1, LASP1, DNAJB11, MRPL23, UBE2T, IMP3, CYTL1, TXN, SRSF9, ENAH, HSF1, CCT8, TGIF1, CXCL12, RBM42, MRPL14, POSTN, AIMP2, SCPEP1, PDCD6, EREG, CD70, SPON2, BDNF, HNRNPD, JTB, CHD4, GSTM3, DYNC1H1, RTCB, DYNC1I2, RPL39L, KCNMA1, COPA, HSPE1, MT-ATP6, ATP1A1, UROD, CEBPG, LGALS3, PHF19, NDN, TUFM, RPL13, BRD4, SRA1, PFN1, RSL24D1, SKA2, MT1E, SVIL, RNPS1, CDC25B, XRCC6, SRSF6, RPS11, RBM8A, NUDT22, BCAR1, COL1A2, WTAP, PLOD2, PNISR, KDELR2, TMPO, REXO2, ARPC3, NME4, MYLK, RRM2, TECR, PABPC1, RPS27L, ATP6V0E1, PPIG, ERGIC2, YWHAH, YWHAG, PDCD5, HACD3, PLEC, C12orf75, MAGED2, TPM4, DKK3, CNPY2, TGM2, PRKCSH, TPM1, SSRP1, ZNF580, THBS3, YY1, SRSF11, MFGE8, RNF145, EIF3K, S100A13, PGP, TOR1AIP2, EIF4H, NUCKS1, UQCRQ, PERP, CPE, UBE2F, C12orf57, PHLDA1, SERTAD4, C15orf61, HSPD1, BAALC, DPM1, RAC1, AEBP1, KPNB1, HDDC2, ANXA4, PHB1, RNF213, S100A10, MRPL4, DBI, SMARCA4, NUDC, NDUFS2, CCN1, MLLT11, SORBS3, ACTG2, GSTP1, PTX3, GDF15, TNRC6A, PARP1, BBC3, TCP1, AK6, TFDP1, ANKRD1, HSPA5, BASP1, VAMP3, ZNF207, ERH, CXXC5, TPT1, GLRX5, MT-CO2, GORASP2, SRSF5, TCEAL7, RPS8, SLTM, HDLBP, CENPX, RPL29, LRPAP1, KANSL1, GSN, RPS2, HNRNPUL1, RAB31, PRDX6, TMED10, ACTR10, CSNK1D, CDC42SE1, HMGN2, NEXN, BOD1, UBE2B, COL18A1, TLN1, SDF2L1, PSMC5, SELENOW, USP9X, PAPSS1, FLNB, HADHB, C19orf53, OAZ1, GIPC1, VCL, HCFC1R1, IGFBP5, DAPK3, TMEM230, ASNS, TRAPPC3, RPSA, RPS27A, RPL22, NUAK1, NT5DC2, SNRPE, LGALS1, UBL5, GTF2H5, CALM1, VIM, HEXB, PSAP, PIN1, MT-CYB, POLR2L, H2AX, ZYX, MRPS21, RGS10, PSMA3, RPL24, DNAJC8, HSP90AA1, SBNO1, TUBA1B, CENPF, SERPINE2, RBM3, MRPS34, DDX17, FLNA, BNIP3, MMP2, TM9SF2, CCM2, NR2F6, RPS16, SCD, CHPF, SKP1, RCN1, IGF2BP2, YBX3, SNRNP25, MAP7D1, RBM39, UBE2C, VPS35, COL11A1, COTL1, LAMP1, LTAP1, GTF2E2, ZNF281, DEK, HMGB1, DDR2, STUB1, APEX1, EIF5B, LAMTOR2, CMSS1, TMEM165, CCPG1, CAP1, ETFB, HTRA1, COL8A1, NID1, CRK, IRF2BPL, AMD1, ATF4, EVA1B, ITM2C, NEK6, CARS1, ODF2L, ANKRD12, ATP5MF, SRSF7, HMGA1, COPS6, MARCKSL1, GDI2, PKM, STK38L, PAPPA, SMARCC1, BUB3, GREM1, MYO1C, CKS1B, MORF4L2, MGAT1, HLA-C, RBMX, PHLDA3, NTAN1, SAC3D1, NUCLEOLIN, FBN2, C11orf24, MACROH2A1, CDKN3, RAB2A, MACF1, EVA1A, PAFAH1B1, C5orf24, JAG1, CKAP2, NREP, CEBPB, EIF4A1, RPL23A, PLPP4, CSRP2, CAVIN1, PCLAF, MAD2L2, SNAI2, SET, SORBS2, COL4A2, HDGF, HES4, NAA20, LMO7, SRRM1, ATP6V1F, ARL6IP4, DSEL, WDR83OS, GRN, TNFRSF12A, ANXA6, TALDO1, IER2, FAM50A, EIF4A3, DNAJB6, COX7A2, RPL3, ZBED11, C1orf122, ITGAV, RALA, UBE2R2, PPFIBP1, LOXL2, ARL1, EIF2S2, LOX, BCL7C, MSMO1, SHISA2, GGH, SELENOS, LUM, TPI1, CEP170, SDHC, GMNN, MGLL, STOML2, PHGDH, UGCG, RPL38, S100A11, PPP2CB, ATP5MG, PDLIM7, SPOCD1, SOD1, FHL2, DHX29, MTDH, TCEAL4, H4C3, CNBP, ARHGEF2, TPST1, COX7C, MAX, ARMCX3, RMND1, RRAS2, B2M, RPL8, SRM, MYL6, PTPRN2, AKIRIN1, ARF1, MIF, AKAP9, CENPN, ORMDL1, NDUFA9, MBNL1, WNT5A, RAB34, RPL10A, NUDT4, UBE2K, CALM3, SMC4, AK5, VCP, PKIB, MPHOSPH10, UBE2Z, LIMA1, S100A16, BPTF, COMMD6, PPP2R1A, PPP1CC, HMGN1, PSMB3, MAP4K4, TAX1BP1, GLB1, SRSF2, TPBG, PCSK7, MPZL1, PGAM1, UACA, KTN1, MT-ND1, RPL32, TPM2, TUBB4B, DDX24, ATP5F1B, RPL5, PHPT1, PGK1, PSMD13, OAT, LSM5, KRT10, ASAH1, HPCAL1, NR3C1, CBX6, PLAT, COPS9, ACAT2, PEG10, SSNA1, LTBP2, PSMA5, LBH, HNRNPA1, HSP90B1, SMCO4, SNRNP70, ITM2B, RPS4X, RPL23, SDCBP, MARK3, CENPH, MLPH, METTL9, PTEN, COL3A1, HSPA8, PTP4A1, MEST, MMP14, CISD3, SUCLG1, CENPK, PSMA1, TDG, RABAC1, RHOBTB3, SNRPA1, ZNF106, DDOST, SIVA1, AP2S1, CDC42EP3, FKBP1A, COPB1, YTHDC1, CKS2, MEIS2, HDAC2, BEX4, RPL22L1, FOXC2, PSMD8, GTF2I, SSBP1, RPL7, CDC42EP1, MALSU1, PSMC3, ANKRD28, TUBB, MME, SPDL1, TGFB1I1, FKBP3, NNMT, CTSD, SQLE, CHTOP, NSD3, JMJD1C, CHLSN, EIF5A, CDC20, FDFT1, PRNP, PTMA, SRP14, CDKN2B, KRT7, DLC1, RBFOX2, UBC, RBM17, MT-ND6, PRSS23, RPS15A, TRIO, CTBP2, RPS6, CITED2, BAMBI, PLAUR, ACAT1, MARCKS, RPLP2, FZD2, PPM1G, ARF4, CREB3L1, EIF4EBP1, USP1, SLC3A2, GAPDH, MT1X, UBA52, ATP1B1, SIL1, RPL35A, DNAJC9, OCIAD1, APOE, NKTR, KIF5B, ST3GAL5, CD151, RPL10, STC2, TM4SF1, SNRPB2, OSTC, EID1, COXFA4, CCNB1, SEC61G, ATP5F1E, FERMT2, INHBA, RARS1, PA2G4, CCDC80, COPRS, SYNJ2, PPP2CA, SSU72, CDC42EP5, XRCC5, CAV2, ZNF622, SLC1A5, CNN1, ATIC, PFDN2, RAC3, NUCB2, AXL, STK25, PSAT1, SCAND1, HEG1, KMT2A, HNRNPA0, TMSB15A, ELOF1, KNSTRN, COL6A1, SERF2, KLF6, GNG11, AP2M1, GANAB, DGCR6L, VCAN, ILK, LOXL1, G0S2, PFKP, MRPL11, HAT1, BRD3, RFC1, VGLL4, DDX3X, WAC, TRAPPC4, PSME2, ALCAM, GNB1, RPL19, SPCS2, UBE2H, UQCRC2, RAD23A, PTMS, PHF20L1, TAF7, PTGES3, EMC7, CCDC12, AFAP1, PSMB1, MT-ND3, FDPS, PKIG, RAI14, ANXA5, ATP6V1E1, LDHB, NDUFAF8, ZFHX3, CCNI, ASAP1, EEF2, CFL1, ATP5ME, NTN4, CDH11, MAP2K2, SKIC8, CMTM7, PDLIM2, PSMD4, COX20, MVP, MAT2A, HMGB2, TRAPPC1, LSM7, TMEM50A, GSTO1, RHOB, CCNQ, CYCS, CRLS1, UBE2N, SIX1, HLA-A, CCNG1, PCBD1, TES, CD63, PON2, H3-3A, C6orf62, COX6C, SCP2, CELF1, PALLD, CBX3, UHRF1, AHCY, SNX2, FRMD4A, FSCN1, IGFBP7, BANF1, PPIB, HMGB3, PPP3CA, SH3BP4, MYL12B, PSMA7, PRXL2A, RPL37, KCNG1, TPGS2, PSMC1, SPATS2L, LARP1, LAMC1, PLEKHA3, SERPINH1, SMS, BMERB1, PTPN14, NAGK, FAU, THY1, MT-CO1, LIMD2, LAMP2, CKLF, KRAS, DRAP1, MLXIP, ID2, ID4, HIF1A, ABL2, FOXN3, NOL7, TRA2B, EXT1, COL12A1, TSPAN5, RAN, RO60, USP34, ENO1, ATP2B1, CHCHD2, CTNNA1, TMEM115, CCL2, DCUN1D5, BAZ1B, IP6K2, MPC2, UBE2J2, SCG5, PPDPF, PPP1R12A, DAPK1, PELO, RPL9, NDUFC2, PSIP1, PPME1, FN1, SHC1, S100A4, XBP1, SMIM29, TGFBI, RBMS1, YWHAB, ATOX1, CGGBP1, PRKAR2A, ARF6, RNF126, ANP32B, MAP4, PAK2, MMP23B, TMED9, BICC1, ACBD3, LSM3, MRPL12, PAPOLA, RPS19BP1, CTSC, RHNO1, ACTG1, HSP90AB1, ARL6IP1, DDX46, LAMTOR1, SNRPD2, HAS2, NAV1, IGFBP4, EMC6, DPYSL2, COX7B, GYPC, GLO1, AP1S2, SERPINF1, LGALS3BP, JUN, CALU, SERP1, UBXN4, SLC25A37, TJP1, CBR3, BTG1, MAP3K7CL, EEF1A1, ARPC2, MESD, JADE1, JUND, HEXA, IDI1, FOSL1, HOXB2, NFIC, UCP2, WASF2, ERBIN, MT1F, NXT1, YWHAZ, UBE2I, PPP1R7, TUSC1, CYC1, CCT5, ARHGDIA, NDUFB2, CD59, FABP3, ADISSP, EIF1, PSMD7, AFF4, PEA15, ATP5PB, TRIB3, NASP, KLHDC3, GADD45GIP1, TRIM56, IDH3B, BCL7B, KMT2E, NCBP2AS2, PHLDA2, PDLIM1, HNRNPA2B1, SLC20A1, ITGB1BP1, SNRPC, POLR2E, IFNGR2, AMIGO2, PRELID1, PPP4R2, IER3, MDH2, PAFAH1B3, DCBLD2, SFPQ, SOX4, IDH2, RAP2B, COX8A, NPM1, SELENOM, PMEPA1, SSB, SMIM12, CLTA, CBX5, PSMC4, RPL14, PUF60, SCG2, SOX11, CCSER2, FRMD6, ZFP36L1, MAGEF1, FOSL2
Column: 11357_2023_829_MOESM3_ESM.xlsx-Sheet1-Unnamed_0; 11357_2023_829_MOESM3_ESM.xlsx-Sheet1-gene

Genes (429): SLC3A2, SRPX, GYPC, TIMP2, HSP90B1, PLAUR, TPBG, SELENOW, IGFBP4, CSRP2, SMIM29, HMGN1, DSP, F2R, TCP1, BGN, LYPD1, MYH9, ST3GAL5, ARPC2, UQCRQ, CFL1, UQCRB, TPST1, ARID5B, SFRP2, KTN1, RSL24D1, GLRX5, TPP1, GTF2A2, PLEKHO1, TGFB1, YWHAH, RPL34, SFRP1, NEXN, GRN, ARHGAP29, MAGED2, HMGN2, MAP3K7CL, TPM4, RPS28, DCBLD2, SNCA, MSRB3, CNN2, CAVIN3, COL12A1, CDH11, POMP, SKP1, MAP2K2, MMP2, MYL9, ID3, B2M, RPS27L, NUPR1, SHISA2, TMEM158, KDELR2, MYL6, IFI27L2, MT-ND1, OCIAD2, SRSF2, EREG, IFI16, ODC1, COL4A2, SDC2, RPL36A, HMGB1, RPL38, DTYMK, TKT, FDFT1, SPARC, RPS10, PDLIM7, UQCR11, OST4, PABPC1, MYL12A, PKIB, ANXA5, RPS21, CCND1, IGFBP7, FHL1, TMA7, PCBD1, CALM1, CAVIN1, TGFBI, SYNPO, HNRNPDL, SERPINF1, PRDX6, XBP1, C1orf198, GAPDH, SYNJ2, RPS29, DYNLT1, CPA4, SPOCK1, MLPH, CNN1, SNX3, TPM2, GDI2, KCNMA1, STRAP, CTNNAL1, SPHK1, NRP2, GTF3C6, HPCAL1, SLC25A5, PTMS, POSTN, CRYAB, PIN1, LAPTM4A, BRI3, DNER, SMS, BIRC5, NDUFAF8, UBE2M, COL4A1, WDR1, ARPC5, PAWR, LMCD1, FAP, TPM1, KCNG1, FOXP1, MT-ND3, AMIGO2, TOMM7, ATF4, CD99, STC2, ANXA2, RPS19, RPL17, TIMP1, YBX1, MYH10, ANP32B, IDH2, C5orf24, BCL7C, RPL37A, UCP2, EEF2, LSM4, LDHB, LOXL1, FSTL1, ACTG2, MME, HOXB2, CASP4, SDCBP, GALNT1, PTMA, HLA-A, PAPPA, RBM3, TK1, HERPUD1, UBB, ANPEP, CD320, TUBA1B, B4GALT1, HSPA5, ID4, TMEM59, TAGLN2, NAA38, HMGB2, CSRP1, OAF, PDLIM2, RAC1, GPNMB, VASP, PHLDA1, RPL7, RHOC, S100A6, IER3, LGALS3BP, GLIPR1, PSMA1, CYCS, CKS2, PPDPF, TAGLN, MT1E, SLC16A3, FOXS1, PSAP, EDIL3, CHN1, H2AC6, SRM, EIF5A, ARHGDIB, PFDN1, HMGN3, FERMT2, ACAT2, C12orf75, GSTO1, PDCD2, S100A10, HLA-B, SVIL, CALM2, COPRS, PRNP, SLC25A3, EIF4EBP1, MTHFD2, IGFBP2, CKS1B, COX20, CCN2, MIF, ADA, CALM3, MDK, COX8A, HSP90AA1, PALLD, AXL, SET, NNMT, SNRNP25, SOX9, RAB32, NICOL1, SRP9, CDKN3, LRP1, SNAI2, HAS2, H4C3, UBC, SERPINE2, ATP2B1, FABP3, HBEGF, PDLIM1, MMP1, CTSA, ACTB, CTSC, PHF19, MMP14, PTTG1, PDGFRB, RANBP1, ANKRD1, G0S2, KRT18, CYP1B1, EPAS1, PTX3, ANP32E, SUGCT, ZMAT3, AKAP12, COL6A1, ITM2C, MANF, FTH1, ARL4C, TUBB2B, PDIA6, PDAP1, PCLAF, ENAH, ST6GAL2, ATP5F1E, MSC, MXD4, UBE2J1, BIN1, GPX1, AEBP1, ITGAE, RPL37, IGFBP3, CD63, CTNNB1, SDC1, CEBPB, PFDN2, APP, TMEM14B, NTN4, MEST, NQO1, DPYSL2, PDLIM3, COTL1, EIF4A2, ESD, PKIG, ZFP36L1, PPP1R14A, H2AZ2, RPL39, HSPA8, CENPW, NTM, ACTA2, EEF1A1, HNRNPA1, PSMB1, COL11A1, CDH6, TGFB1I1, SQSTM1, SRGN, NUCKS1, EIF3E, CDKN2B, CAV2, PRELID1, POLR2L, CTSD, UCHL1, UBE2S, LUM, FDPS, ZYX, MYLK, TRIB3, IDI1, LAMP2, MLF2, PPA1, BEX1, SPON2, RPS12, RGS4, CXCL12, MPC2, TIMP3, KRT7, ANXA1, GDF15, PRSS23, NPM1, FOXC2, CITED2, BAMBI, KLHDC3, FLNB, PDIA3, RBPMS, CTSL, SPATS2L, TSPO, RAB34, MYL12B, PCOLCE, MZT2B, PHGDH, TPGS2, JPT1, TUBA1A, SORBS3, MFGE8, IGFBP5, GALNT2, HES4, H2AZ1, PPP1R14B, RPSA, SCG5, UACA, IFITM3, SPP1, PKM, FTL, CCDC80, HMGA1, MTCH1, LTBP2, HDDC2, AK5, CD70, CD59, COL6A2, NREP, RPS27, DLC1, CDKN1A, NT5DC2, NPC2, PSMA4, HLA-C, TALDO1, PCSK1N, ENO1, AP2S1, EIF4A1, DSTN, ATP6AP2, FILIP1L, MT2A, INSIG1, GNG11, SCD, PLD3, GNAI2, PTP4A2, APOE
Column: 11357_2023_829_MOESM3_ESM.xlsx-Sheet1-Unnamed_11; 11357_2023_829_MOESM3_ESM.xlsx-Sheet1-gene_1

Genes (173): PTMA, SRP9, GDI2, NUPR1, TMA7, C12orf75, EEF2, MT1E, IER3, RPL37A, RPL22L1, GHITM, FTH1, ESD, TRIB3, SLC3A2, SDC1, GPX1, DSTN, MFAP2, INSIG1, IGFBP7, PDIA6, PSMB1, TKT, RRBP1, TUFM, MYL12B, RPS16, SSBP1, CD70, CCDC85B, FDPS, PSMB5, MMP1, CCN2, RBM3, SKP1, PHGDH, RPS21, XBP1, LUM, DDIT4, ATP5F1E, HERPUD1, SPON2, CNN1, SPCS2, PRDX1, FDFT1, TRAPPC1, PDIA3, CALM2, EIF2AK4, MXD4, MT-ND3, PTX3, EIF3M, PPDPF, FTL, ANXA1, SERPINH1, UQCRQ, CSRP1, COL12A1, UBC, COL11A1, CCT8, MT2A, MRPL33, PSMA3, CSRP2, ARL4C, GDF15, SPARC, HLA-C, HSP90B1, B2M, DAD1, TAF10, SOCS1, PSMA1, PRSS23, DSP, ENO1, FHL1, MME, CCT4, PALLD, MMP2, NQO1, FERMT2, EIF4A1, KTN1, LAPTM4A, IGFBP5, HMGA1, LDHB, EIF3E, TATDN1, FILIP1L, RSL24D1, MYL9, TAGLN2, SCD, RPS10, NAA38, KRT18, MYL12A, SHISA2, SDC2, RPLP2, BGN, HSPA5, PRDX6, CCND1, MEST, IMPDH2, ANXA2, CRYAB, ARID5B, SCG5, PRMT1, MAGED2, C1orf198, TUBA1A, ACTG2, TGFBI, MSC, KCNG1, HES4, OCIAD2, MT-ND1, POSTN, DNER, RPS29, RRAS, ALDOA, MVD, OST4, NPC2, HSPB1, NREP, PPP1R15A, SERPINE2, HLA-B, HSPA8, APOE, GSTO1, SFRP2, TIMP1, COL6A3, TIMP3, POMP, FABP5, RPL37, ACTA2, PSMA4, FOXS1, AEBP1, CDKN2B, BEX1, NDUFB1, RPL7, RNH1, PPIC, ATP5IF1, ACAT2, LMNA, COL6A1, CDC42, MIF, NNMT
Column: 11357_2023_829_MOESM4_ESM.xlsx-DE_time_point-DE_analysis_of_T0vsT1_and_T1vsT2

Genes (20): HLA-C, MMP2, DNER, SERPINE2, MME, HLA-B, MT-ND3, CCND1, COL6A1, FTH1, HMGA1, MMP1, B2M, CD70, FTL, MT2A, SDC1, PTX3, TIMP3, BEX1
Column: 11357_2023_829_MOESM4_ESM.xlsx-up-DE_analysis_of_T0vsT1_and_T1vsT2_Subset_of_genes_with_consistent_INCREASE_in_expression

Paper: PMC10828319 (part 1 of 2)
